Paper: PMC10881400 (part 1 of 3)
Source: Rummagene, which extracts columns of genes from supplementary tables. Genes are given as human symbols even where the study used another organism, and not in the table's order.

Column: 41586_2023_6984_MOESM1_ESM.pdf-3-Gene_Target; 41586_2023_6984_MOESM1_ESM.pdf-4-Gene_Target; 41586_2023_6984_MOESM13_ESM.xlsx-d-Unnamed_0; 41586_2023_6984_MOESM13_ESM.xlsx-d-Unnamed_6; 41586_2023_6984_MOESM13_ESM.xlsx-d-Unnamed_12; and 1 more
Genes (21): RCOR2, RBBP4, KMT5B, EPC1, BRD1, MTA2, EPC2, SMARCE1, SOX4, MTF2, KDM1A, SOX11, HDAC2, RNF2, SMARCA4, KLF12, CHD3, KDM5B, SMARCAD1, CBX5, EZH2

Column: 41586_2023_6984_MOESM11_ESM.xlsx-o-GeneName
Genes (67): ATP2B4, SLC12A2, GRIN1, HTR5A, GRM7, HOMER1, STX1B, VAMP2, SYNGAP1, CACNA1E, GABRA2, CACNA1D, ATP1A3, DLG2, ATP2B2, KCNC4, SCN1A, SLC17A7, CACNG3, CAMK2B, SCN2A, GRM5, SV2B, SYN1, GRM1, SHISA9, ATP1A1, GRIA2, SYN2, CACNA1B, PCLO, DLG4, GABRA3, SYP, GABRG2, SHANK3, ATP2B1, VTI1B, SCN4B, KCNA2, GRIK4, NRXN1, SLC12A5, RAB3A, SV2A, CACNA1C, NRXN2, RAB3C, SYT1, HTR2A, GABRG3, SNAP25, SHANK1, SCN3B, GABRA1, GRIN2B, CAMK2A, GRIN2A, GABRA5, GRIA1, SHANK2, KCNB1, SNAP91, STX1A, SCN3A, NLGN1, KCNK1

Column: 41586_2023_6984_MOESM12_ESM.xlsx-c-GeneName
Genes (105): SELENOM, EIF5A2, MFAP3L, SGMS2, TRIM21, PI15, TMEM54, TSPO, RAB11FIP5, ABHD6, CHPT1, LGALS3BP, FKBP9, AK4, PCGF5, HSPB8, RIPK2, PACSIN3, HLA-C, PDE10A, DGKK, TINCR, BCAN, GALK1, ARL1, ST6GALNAC4, DPP7, C1orf115, DNASE2, DIO3, CCDC62, KLF9, HTRA1, DNAAF11, FBXO2, AARS1, MLF1, PALD1, PRUNE2, TUBA4A, CYSTM1, C2CD2, ARSK, USP45, AHRR, HABP4, IFI6, MGMT, ISG15, SAMD4A, SDIM1, VEGFB, ENPP5, PLCD3, ANKRD9, CRYZ, P4HA2, HSPB1, PLCB3, CHPF, TSPAN33, S100A10, DNAJC3, PLEKHA2, AGPAT2, HLA-B, ALDOC, TMEM267, TLE2, OXR1, HLA-DRB1, HSD17B14, ADK, ZBTB7B, ANXA11, GYG1, KAT2A, APOL2, FUOM, CALCOCO2, HCFC1R1, RAB29, PDE8B, ETHE1, RAD23A, VWA1, BLVRB, NCEH1, ASS1, FOS, HAP1, NEFH, CBR1, MARCHF2, TRIM25, EML2, ATP2B4, EPDR1, GPX3, CLU, CTSL, CRYL1, LYNX1, BTN3A3, PLP2

Column: 41586_2023_6984_MOESM12_ESM.xlsx-g-GROUP_2
Genes (19): ZNF570, BACH1, CPEB1, ZNF25, BACH2, ZNF79, ZNF334, FOSL2, MEF2D, ZNF35, MEF2C, HMGA1, ARID5A, MEF2A, HMG20B, ZNF136, ZNF879, FOXJ2, NFE2L2

Column: 41586_2023_6984_MOESM13_ESM.xlsx-b-GeneName
Genes (74): ATAD2B, SMARCE1, EPC2, DNMT3B, BAZ2B, KMT5B, MTA2, SCML4, BRPF3, ASXL3, SMARCAD1, ZBED5, NEDD4L, RBBP4, CHAF1A, DNMT3A, PHF20L1, CBX2, ING4, PHIP, EZH2, PHF6, TDG, PBRM1, TET2, SOX11, KAT6B, TDRD12, HDAC2, KDM3B, RCOR2, JADE3, MTF2, BRD1, MBTD1, KDM4A, DOT1L, ZBTB12, PRDM10, ARID4B, PBX1, BRWD3, KLF12, ACTL6B, UBE2E3, HELLS, LCOR, DPF2, SMARCD1, KDM1A, NONO, PHC2, L3MBTL3, KDM2B, CHD3, TRIM33, SOX4, PAX5, SMARCA4, KDM5B, PHF21B, SIRT1, ATAT1, RNF2, PHF2, TRIM13, LBR, EPC1, TRIM24, CBX5, SMARCC1, CHD4, TET3, JARID2

Column: 41586_2023_6984_MOESM15_ESM.xlsx-b-GeneName; 41586_2023_6984_MOESM17_ESM.xlsx-e-GeneName
Genes (30): BDNF, KCNK1, CAMK2B, TUBA4A, GRIN3B, PPARG, SYN1, SYNDIG1, SCN2B, S100A10, DGKG, GRM1, SCN4B, GRIN1, SV2B, NEFH, FOSB, ADCY1, SV2C, ADCY8, DGKK, FOS, NRXN2, GABRA1, KCNA2, SYNDIG1L, ADCY7, GRIK4, KCNA1, NPAS4

Column: 41586_2023_6984_MOESM22_ESM.xlsx-a-Stric_Monotonic_up
Genes (222): ENO3, NXPE3, TESC, KCNK1, ETHE1, HLA-C, FBLN5, PER3, GSN, BCAN, ARSK, SAMD4A, ASS1, KCNG1, CALCOCO2, NCEH1, NPL, DGKK, PRUNE2, DIO3, GAS2L1, FBLN2, RILPL1, FMN1, ARL1, TNFSF9, CCDC88B, LRRC43, ST6GALNAC4, LCNL1, LGALS2, NEFH, ANKRD34C, TTC39B, CYP2S1, ELOVL7, DNASE2, F2RL1, PLP2, KISS1R, CBR1, OXR1, TRIM21, COL23A1, IL33, C2CD2, TSPO, APOL2, GAL3ST1, HSD17B14, CTSL, FBXO2, S100A10, SLCO1C1, FTCD, LGALS3BP, FGF1, ATP2B4, SLC35F2, PREX1, WFIKKN2, HSPB8, CYP1A1, HMCN2, BST2, AK4, DPP7, UTS2, VEGFB, FKBP9, S100B, SLC67A1, ABCA8, CYSTM1, UNC93B1, TMOD1, TRIM25, HLA-B, EIF5A2, SLC47A1, CPEB1, HCFC1R1, HLA-F, SERPINA5, ZBTB7B, CD74, PDE10A, CAPS2, EVA1C, SDIM1, STAT4, RAB11FIP5, EML2, AGPAT2, CRYL1, TIPE3, OPRK1, CREB3L1, ANKRD9, PCGF5, KLF9, SHFL, C1orf115, MYO5B, SLC1A3, VWA1, PLCB3, PRMT2IP, EEPD1, UAP1L1, PCBP3, RYR1, CARD10, SLC12A8, RIPK2, CD9, S100A6, ACBD4, SPARCL1, MGLL, GPX3, TUBA4A, FOS, IGFBP6, HAPLN3, ANXA11, PHKA1, HABP4, TMEM100, HSPB1, CCDC62, HAP1, PTGFR, PLAAT3, NWD1, GYG1, PDE8B, HRH1, MFAP3L, DHX58, IFIT2, FGFRL1, VIPR2, RIN1, LURAP1, RAD23A, TMEM102, ISG15, AARS1, KAT2A, DLK1, CD40, KICS2, GALK1, BTN3A2, ALOXE3, CYBRD1, TINCR, RARG, MLC1, PI15, SACK1G, EPDR1, PRSS56, ETNPPL, ARAP2, PACSIN3, TNC, ADSS1, BTN3A3, DNAJC3, CARNS1, TMEM54, SLC7A2, STOM, CYS1, HRC, CHPT1, GDF10, SGMS2, IL18R1, P4HA2, ADAM33, INSYN2B, HLA-DRB1, IFI6, CLU, PLCD3, LYNX1, EFCC1, PALD1, FBLN7, HTRA1, MLF1, MR1, PLEKHA2, LPA, TSPAN33, MGMT, PIRT, HS3ST2, USP45, USP2, CHPF, HOPX, DNAAF11, ADK, TLE2, ABHD6, PTGDS, MYH14, BLVRB, ALDOC, APOL4, PPP1R14A, FUOM, CRYZ, MAFF, ENPP5, AHRR, HSPA2, L3MBTL4

Column: 41586_2023_6984_MOESM22_ESM.xlsx-a-Relaxed_Monotonic_DOWN
Genes (1559): GMEB1, ARID2, USP30, CEP97, ZNF33B, SERBP1, VMA12, PPP1R11, SET, SLX4, KLF13, CWC27, U2SURP, TDRD12, ANKLE2, KIF26A, CLK1, RBM4, UPF3A, PCMTD2, DGCR8, TULP4, CACNB1, WNK3, BAG6, ERCC3, LSM14B, CHAF1A, RANBP10, ZNF74, TET3, ZNF140, CAMSAP1, RNF214, ATG10, ZNF675, RBM3, PCM1, TP53INP1, SESTD1, FCHO1, USP33, IFT81, ZNF430, MTOR, DBN1, ERCC8, KLF12, SIRAL1, PHC2, CBLB, ZCCHC8, ZNF43, MPDU1, POMK, ZNF124, CCDC138, ZBTB7C, CPT1C, NUBP1, LHX5, MXD1, KDM1A, EXOSC10, POGK, ZNF34, ZNF772, NONO, CTTNBP2NL, ZNF570, MIER3, UHRF2, FGD6, QRICH1, BAZ2B, KAT6A, TIGD2, RBM8A, SPOP, OSGEP, NUP88, ZNF462, EXOG, GDI2, PFKFB1, CHD9, PARP1, CSRNP2, BRINP2, MAT2A, SRSF4, BCL11B, MSH6, AMMECR1L, ZNF496, LRIG2, RSBN1L, VEZT, SYT14, TMSB15A, FRMD4B, GTF2IRD2B, ELF2, RBM4B, PPP1R14B, PDE3B, SNCAIP, HMG20A, KIAA0232, TCHP, ACAP3, ATAT1, SRSF6, MEX3D, SPECC1L, ZKSCAN2, ZNF618, MSL3, METTL2B, MLLT3, ANKRD36, KANSL3, CEP57, METAP2, SRSF11, ZNF677, CHTF8, CHST8, ZSCAN29, ZNF814, GSK3B, ZNF670, SENP7, STK38, CLASP1, VPS33A, SFSWAP, PHF6, MSI1, TMEM86A, SUMO1, USP49, ATAD2B, SLC4A8, PBX1, RAB2B, TPRKB, TXNDC9, ATP6V0A2, EIF4EBP2, ZNF711, TMEM201, BACH2, UBE2R2, METTL9, RAI1, ACVR2B, KNSTRN, TDG, ZNF763, RB1CC1, PLXNA2, AMOTL2, DHX57, ZNF543, PTPN1, MACROH2A1, ZNF790, MEIS1, CENPO, BMP2, PCDHB10, PCBP4, INTS7, TMEM178A, KLHL35, FRAT1, GJD2, BRAP, HMGA2, PWWP2A, RBM48, ZBTB14, RASA1, HDAC2, UBE2G1, C4orf46, PAXIP1, DHFR, UMPS, SLC16A9, PBX2, SLCO5A1, MAPK6, POLB, ANAPC16, THSD7A, ZNF606, PXDN, TLK2, DNAJB6, PCGF3, RANBP3, EIF4G2, CCDC39, ZSCAN21, ZNF548, ZFP37, LHX2, DCUN1D4, ZNF669, KLHL20, TRIM71, LCORL, ZSWIM6, PCSK2, HUNK, LYPD1, PDCL, ZKSCAN1, FNBP1L, ARL6IP6, RESF1, PLXNA1, EXOSC8, CDH2, ZFR, UBA1, CCDC50, CBFA2T3, CSDE1, NBPF1, H4C5, ELMOD3, GEN1, GPR34, CUX2, ZNF207, RARB, SOX3, ZNF778, ZNF112, NCOA5, DAPK1, LCOR, TRIM13, TCERG1, ZNF326, KLHL9, ZNF681, ZNF75A, SSR2, PLEKHG2, SYNRG, CABLES1, NBPF12, RTF1, CNKSR2, UBE2E3, DCTN5, RRN3, ZNF608, HNRNPDL, SALL2, GMIP, VPS26A, ENC1, EHMT1, KBTBD4, PNISR, NEDD4L, IL18BP, TCP11L1, FIZ1, GTF2A1, NRDE2, LIN28B, LANCL2, ZNF318, CYB561A3, REM2, ZNF443, PCDHB14, UBALD2, FXR2, ANKRD50, CCNH, CEMIP2, IGSF9, NEO1, SINHCAF, NT5C2, THOC1, TARDBP, SMURF2, LSM5, EPC2, NEIL3, ING4, IRGQ, SNRPF, AP3M1, MND1, ZNF660, DNAJC7, UNC13B, NUMA1, DBR1, EZH2, ZNF678, LEPROTL1, BLOC1S5, PSMC5, TRAF4, NUP155, LMNB1, HEXD, ZNF264, MBTD1, TMEM44, KAT5, PHIP, ST8SIA4, ZSCAN2, DICER1, FKBP11, PTPRS, PCDHB11, TMTC4, YEATS2, UBTD2, CEP78, FBXO38, HFM1, CRBN, CRNKL1, ZNF766, CBX3, ARL5B, SRC, NR2C1, SRSF8, KRABD2, LRP8, FUBP1, H2AC20, PIK3IP1, PFKFB3, SYNCRIP, C14orf132, CHAC2, FAM89B, ZFTA, ASB7, RRM1, ZSWIM5, CCDC88A, SSH2, ZNF451, ZNF76, MYB, NUP205, SNW1, GPBP1, ZBTB33, TNRC18, ATAD5, PTMS, LRRC57, C1orf50, SEC14L1, ZNF322, ZNF7, DEPDC1B, TUBB2B, RNF2, CHD8, SMARCE1, NKAPD1, PCDHA9, BRD8, SMURF1, ANKRD39, BARHL2, DIDO1, MAP3K1, ZNF682, CPSF4, NUP188, CHD3, ILF2, ARRDC3, CDH24, NME6, RNF111, TRIM24, CELSR3, AIM2, ZNF730, AGO1, FAHD2A, BRD10, TTC28, SMC3, PUM2, DPF2, IMPG2, ATPSCKMT, MECP2, ZNF891, CRCP, SMTNL1, LIG3, DYRK1B, SHB, ZNF616, PCIF1, ZNF484, C1orf21, PSMD14, MAP4K3, KIAA1958, MTMR2, TTF1, TUBB, UBR5, MTNAP1, GTF3C6, RNF34, CD46, ZBED8L, ZNF519, SSBP3, ZNF107, POLR3B, PNN, ZNF33A, PCDHA3, BRWD3, CCNT2, SACS, GTF2I, AFAP1, FAM53B, TACC2, ZNF256, CCNL2, SEMA4A, PDE9A, ZNF146, SLC39A6, DET1, ZNF764, ZNF559, ARID4B, KIF15, CNTNAP5, ZNF587B, SPAST, GTF2IRD2, BEND5, ZNF154, RNF130, ANKRD36C, NOL9, TMEM237, IDH1, TRIM33, VHL, MMP17, GLYCTK, H2BC11, ZCCHC10, WDR48, SPSB4, POLR3F, RCOR2, HAUS3, TBCK, PGBD1, TMSB15B, MAPRE1, TSN, BMI1, ENOX2, USP3, MAP4K4, FAM171A1, ADD1, ST8SIA2, DYNC1I2, RNF144A, CHEK1, ACMSD, CNTNAP2, IK, DCBLD2, NREP, FLVCR1, TFAP4, ZNF268, TRIM36, HMGN1, MRPL45, SNRNP27, ZC2HC1A, ZSCAN23, PCDHA8, ZNF10, ZNF646, NKIRAS2, RALY, DDX39B, KIAA1549, EHMT2, PRDM10, AKAP9, FRYL, ZC3H10, ZNF254, NELFCD, ST7, MCM7, YPEL1, GRB10, LMNB2, PRPF6, ZNF557, MEX3A, CYP2D6, BCR, KANSL1, AGER, ZNF251, GPR19, CNOT10, LRRN1, ZBED4, THUMPD1, HIF1AN, RBPJ, ADD2, TAC1, LRRC55, KDM4B, ZNF8, ZNF337, THRSP, SUGP1, TEFM, ZNF440, PCDH11X, SUN2, ZNF587, KIF22, SMARCAD1, TRMT10A, ZNF561, CCDC28B, GALP, MYT1, AXIN2, ADAMTS20, ZNF518B, SCRT2, MTMR1, ZC4H2, CACNA1H, ZMAT2, EFHB, PCF11, C2CD5, ZNF85, CTDSPL2, KLHL24, UCP3, GAL3ST4, ZNF532, EXOC5, TRA2B, HNRNPK, DNALI1, CACFD1, PSMD6, ZFHX4, ZNF786, RABL2A, SARM1, ZFP14, TBCC, TECTA, CDC5L, ZNF287, DENND6A, HMGN2, RNF24, MARCKSL1, MYEF2, CNOT8, EPHA3, SETMAR, FAM117B, TBL1XR1, DLX2, FAM227A, DUSP11, GPCPD1, POLE, SLC25A51, PHF20L1, RBM5, ZNF280C, RNF5, ZNF649, NEUROG1, EIF3F, ZNF827, ZNF134, C2orf68, HCN4, SRSF3, DCAF15, MLYCD, KLHDC4, TFDP1, MMP16, TRIP4, LIMK2, SMARCC1, RGS12, KLHL23, SSBP2, SP3, EWSR1, DUSP16, PAN3, SAAL1, CCAR2, EPHB2, PAPSS1, TRPV1, TSC2, NHLH2, PHF23, DCX, ZNF117, ZNF433, ZNF22, CAMKK2, PIK3R3, HILPDA, MICAL1, BRD9, EYA2, HDX, MED13L, COX20, NINL, KDM6A, H2BC21, EXOSC2, HNRNPM, SAYSD1, ATMIN, SIAH1, PSIP1, CELF1, ASH2L, ENOX1, ZNF582, ZNF785, ILF3, ZNF623, TRNAU1AP, EFNB2, CBX1, PPP4R1, CCDC82, ZNF610, COL11A2, TPGS2, NCOA2, ZNF226, GGPS1, HMGB3, RBM39, MLLT1, H3-3B, TRMT10B, ZNF135, SLC35E2B, KIAA1586, PDCD11, MAPK8, FSIP2, POU2F2, NUP62CL, APC2, YTHDF2, MLLT10, ELAC1, SPATA33, H2BC5, ZNF100, RBM17, CPSF6, SNX6, DUOX1, TMEM260, TMPO, BBIP1, SPAG9, ZNF429, RBMX, TFCP2, CMTR2, TIGD3, DAAM1, PRKX, ZFP62, HTATSF1, CDK19, DDX52, MTF2, KIAA0408, PRKG2, RPS15A, KHDRBS1, TRAPPC12, MED13, SCUBE1, BCLAF1, THOC2, CCDC14, HNRNPUL2, TGFBR1, YAE1, GEMIN7, SP4, ATG14, DOLPP1, ANKRD10, DENND1B, CCNJ, RBM19, DPYSL4, TXNDC16, ZNRF1, NME9, NUP62, ANP32A, NRIP2, SF3B1, EVL, CEP41, ZNF180, MPPED2, ZNF69, LDB1, ZNF780B, CGGBP1, AP4M1, TOP2B, ZKSCAN7, SIPA1L2, ATP11C, DNA2, MAP3K3, L3MBTL3, SIRT1, GPR161, THAP2, PLRG1, RFC5, GFOD2, STK4, ARHGAP21, LRCH2, ZBTB39, UNCX, PMF1, CCNF, MATCAP1, GPC2, ZBTB17, KDM5B, CDCA4, MSH2, DUSP18, PCDHB7, COG8, STX6, PHF14, H2AZ2, IL1RAPL2, LIMD2, CHRNG, SMARCC2, ARGLU1, ATF7IP, ZNF441, TMEM132E, PTMA, SPINDOC, BAZ1B, FAM229A, CORO7, NPEPPS, NCAN, MCRS1, ATXN7L2, NRIP1, ZNF35, RHNO1, PTPN21, TP53BP1, SSRP1, TSHZ2, EXOSC9, POGZ, CNTRL, GRIPAP1, SLC35D1, ANAPC15, RUNX1T1, HNRNPU, RBM34, SMARCD1, PRPF40A, DOT1L, STMN1, OGG1, UBTF, CHD6, ZSCAN20, BEND3, KCNMB4, TENM4, PAXBP1, SART3, ARMH4, B9D2, ACTG1, ZSWIM4, CREB1, VPS45, NSUN3, XKR7, TSSK4, TARBP2, FAM32A, LIN9, C18orf21, KDM3B, C19orf18, ARID1B, FANCM, RNF122, DCLRE1C, PROCA1, CCDC177, PBX3, DNAJB5, CCDC71L, MTREX, ZNF565, ERBB4, MAU2, PLEKHA8, SNX30, AGO4, ZNF844, COMMD3, DHX40, KIF21B, GTF3C5, WSB1, SNRPB2, H3C6, LIN28A, MTMR4, MORC2, YTHDC2, GTPBP8, NASP, G2E3, CRIP3, VASH1, PVRIG, SNRNP40, API5, MXD4, NOXRED1, MTA2, CLSTN2, ZNF609, TEKT2, PTOV1, PDE5A, DDX1, CCDC93, EGLN2, PDS5B, TSG101, AUTS2, KCNRG, CENATAC, HNRNPL, STAG3, TNRC6A, ZNF19, FAM13C, DHX36, LBH, TNKS, PSMG4, ZSCAN12, NOL11, WDR33, MKS1, MN1, DNAH1, ERCC6L2, ZDHHC18, PCDHA5, SNURF, ZNF397, OGT, CTNNBL1, H2AC6, SEMA4C, PCDHA11, SMIM7, RAD54L2, TSTD2, ZIK1, SECISBP2, ZNF491, MEX3B, DENND11, PPHLN1, NARF, BCL7A, MKRN3, ZNF654, FUNDC2, CACNG4, HELLS, ZNF420, ZNF197, ZMYM2, ZNF586, PLXNB1, MARCKS, ZSCAN9, METTL2A, ZNF431, SRSF2, MTCL3, SORD, LIPT2, MED17, ZNF700, SNRPE, SLC25A29, NUP54, CBX2, PPIL2, BCL10, SKA2, CUL3, DNMT3B, SSTR1, LHX9, CSNK1E, TMEM39B, CDC42EP3, ZNF281, ZNF445, PRPSAP2, PABPN1, COIL, EIF3L, MAPKAPK5, ZNF738, CNTF, C3orf38, UBOX5, PPIP5K2, ZNF551, LY6G5C, SPINK9, IGDCC3, SFPQ, LBR, EAF1, AKAP14, LTO1, CTR9, SUPT4H1, ZNF852, TMEM97, DCAF5, ZNF821, DHX35, FBXO46, OR7D2, VCF2, FRG1, LHX4, ZNF845, ZNF699, DNMT3A, KLHL8, ATCAY, TAF15, DNASE1, PAK2, CILK1, ZNF211, ZNF605, MED1, PCDHA1, PCDHA2, ANKRD36B, INO80C, TPSG1, ZSWIM1, H2BC15, SREK1IP1, TIA1, DDX46, MYD88, PHF2, GABPB1, BUD13, ZNF594, SPATS2, DNAAF9, ZFYVE26, ZNF713, SETDB1, CDK5R1, NNAT, IRAK1BP1, EIF5, DCC, PRR14, GDAP1L1, ETFB, ANKRD13A, TNK1, SENP8, CRIPT, CNOT2, KAT6B, ZNF250, KCTD1, FAM107B, TET1, CTCF, NFYB, IGF2BP1, ZNF286A, CDKAL1, TUT4, DYRK1A, ZNF829, IREB2, ATOSA, LRRFIP2, PHLDB1, GPATCH1, PET100, ERV3-1, MIB1, LRRTM4, BZW1, FBXO22, STAG1, ZNF273, EXOSC3, POU2F1, NUAK1, ZBED5, RNF38, PCDH7, DOCK7, SETD4, VPS72, NKAIN1, DOP1A, TERF2, MLLT11, FBXO11, CCNG2, SMUG1, BRD7, DIP2A, ZNF697, ASXL3, STRIP1, DNAAF2, PHC1, ARHGEF12, DDX5, LYPLA1, ST6GAL1, SNRNP35, EPC1, ACTR8, EPB41, TUBB3, RMI1, IKZF2, SKIDA1, BRK1, PRIM1, SMIM17, IGF2BP3, STK32B, USP16, VAV3, INTS15, HNRNPA1, ERCC6, SYT6, INSM1, FHDC1, ZNF546, HNRNPH1, RTP1, PHETA1, PATZ1, PHF21B, ZNF695, ZNF260, FAM76B, HIC2, HAUS1, ZNF740, BCL11A, FLAD1, PTBP2, CEP170, ZNF292, SLAIN1, NAP1L1, ACER2, MAGI2, ZNF300, ZNF789, IPO9, KPNA3, APAF1, PPM1D, UBE2D1, MTG1, GID8, PRDM15, NAT8, ZNF214, TSC1, BRD1, SNRPD1, HNRNPA2B1, CDH23, DCHS1, NHLH1, SLC38A2, ZKSCAN4, ZBTB10, MEAK7, TBR1, RFX3, HNRNPA3, FBXL14, PCDHB15, PCDHB12, RNF146, RPAIN, CNOT6, UPF3B, ANKRD1, ACIN1, LIPE, STAR, IGF2BP2, ZNF718, ZNF704, DDAH2, SUV39H2, ING3, KALRN, MEX3C, NCBP1, SDR39U1, FADS2, PDCL3, RBM6, POLR2D, ZNF354C, ANKRD13B, MPLKIP, PCDHAC1, DOCK11, INSR, PQBP1, ZNF66, RAB3D, ZMYM4, SRSF1, SAFB, PLK4, BRD3, TBPL1, ZC3H12C, SPINK13, GIGYF2, PBRM1, DCTN6, ZNF708, HP1BP3, STMP1, ZNF133, STX18, ZBTB35, ZNF620, CDK17, CENPW, CIRBP, ABHD17B, SEMA6C, MACO1, CORO1C, MOSPD1, ALKBH1, PIAS4, ALG10B, ASXL1, H3-3A, CNNM3, ZNF638, DNAJC17, TRA2A, SRF, MED24, MACROH2A2, MED28, CAPRIN1, MKRN1, CYP26B1, MBIP, DDX6, HIP1R, SIAH3, SCN11A, POLR2B, CTPS2, ZSCAN25, SMARCB1, RAP2C, GLCE, HNRNPAB, PRR14L, ZNF121, SPINK7, SCYL3, RBM22, WNT7A, NSMCE4A, HNRNPA1L3, YTHDC1, CHD4, MYCN, ZCCHC3, RUFY2, XPO5, PLEKHO1, TRERF1, ANKS1A, RIMKLB, DNAJA1, DEK, MOSPD3, BACH1, PTBP3, ABRACL, HNRNPA0, XRN2, USP47, FOXN3, WTAP, EXOC7, PSPC1, JRK, KDM4A, ZNF655, CLK4, FOXP2, ZNF93, HDHD2, CEP250, ZNF234, KLHL7, MAML1, XDH, ARID3A, PIN4, SLC67A2, VASH2, RNF20, HNRNPR, SBK1, ZNF432, ARK2C, DDX19B, TAGLN3, RSRC2, ARID3B, ZNF501, TBP, TNRC6C, ZNF627, AKAP8, CPSF7, MCPH1, FRAT2, MAP4K5, GTPBP1, LRRC49, PSME3IP1, MTMR12, RCBTB2, TAF2, BOD1, PPP1R18, CNTROB, TOR2A, MLX, ZNF714, RCOR3, SRSF9, SEPHS1, PCDHA10, ID4, ZNF280D, MATR3, ZNF625, PASK, GPR139, SOX4, CCAR1, USP6NL, CDH7, NLRP2, SMC1A, DCAF7, KDM8, CYTH2, PLEKHH1, TLE1, ANGEL2, MEIS2, SOX11, SANBR, ZNF562, RBM15B, GRIA3, BRPF3, TET2, SKIL, IP6K2, TSHZ1, ZNF836, ZNF84, CSTF3, NKTR, LUC7L, APLP1, IL7, TRIO, NDST3, LRRC37A2, CBX5, MASP2, ZNF195, H4C11, ATP5MC2, RSPRY1, CASP2, NOL4, FOXG1, SUPT20H, SREBF2, THOC5, SCML4, LCMT1, ZNF345, USF1, LRRC14, PHOSPHO2, RPP21, THAP9, METTL17, KDM2B, ZNF24, ZNF407, SUMO2, ZNF285, CUL1, ZBTB46, CENPV, DYNLT1, YBEY, MTSS1, RBM12, CUX1, ZSCAN31, PDCD2, COMMD4, ACTL6B, HECW1, JARID2, UNC79, SREK1, ZNF3, STMN4, VEZF1, SRSF10, EFR3B, ZFP1, PDE7A, FAM229B, BCL2L1, CAMK1D, PPP2R3A, NVL, MRPL44, SUPT16H, SCRT1, ZNF583, PIAS1, DLX1, ZNF16, DHX9, COPS7B, ZNF664, SCUBE3, RASSF2, SRSF7, ZNF266, DDX20, ELAPOR2, SORBS2, MLANA, STRBP, GEMIN4, ZSCAN16, KCNH8, SMARCA4, LMBR1L, FGD3, DYNLL2, PPWD1, MED23, CCDC22, RAPGEF5, ZWILCH, SYNJ2BP, HMGB1, ZNF644, EFHC1, RAF1, WDR70, ITFG2, IFT52, ZBTB12, ZNF311, ODC1, LUC7L3, LAS1L, ZNF674, ZFYVE1, HUS1, MCM3AP, PIK3C2B, ZNF552, SP9, POP1, STRN4, RAP2B, HNRNPLL, ZFP69B, LZTS1, TCOF1, XRCC5, VANGL2, ZNF776, NPEPL1, PRP4K, ZNF688, MCMBP, GTF3C4, H2AC8, OARD1, MOCS3, DDX17, CHMP3, NUDT13, PTCH1, RBBP4, KCTD15, ZNF92, CELF2, MSANTD2, ZNF426, ZNF839, EPHB1, KIN, ATP6V1G1, PCDHB2, PAFAH1B3, USP22, RBM25, GIGYF1, MYCL, ZNF71, CNGB1, QRSL1, YJU2, ALG9, ZNF2, PKNOX1, KLHL3, ABT1, ZNF629, MVB12B, COP1, SH2D3C, NUP160, KCTD10, PAX5, MPHOSPH6, GRM2, KCNB2, DMAC2L, PCDHB16, SRP9, BTF3L4, KANSL2, CDC7, LRP12, TNPO1, PPM1B, PTRHD1, PAPOLG, SFXN2, FZD3

Column: 41586_2023_6984_MOESM22_ESM.xlsx-a-Strict_Monotonic_DOWN
Genes (101): ZNF397, ZNF562, ZSWIM5, ZNF268, CCDC14, SFPQ, RBM4B, ZSCAN9, SLCO5A1, ARID4B, ZNF660, ZBED5, EPC1, HNRNPAB, SMARCB1, ZSCAN16, CBX5, BCLAF1, SENP7, ACVR2B, STAG3, VANGL2, EPHB2, HNRNPR, SOX4, ZNF606, CYTH2, NT5C2, SMARCE1, HDX, SOX11, GPR161, CPSF6, SKA2, RCOR2, ZNF620, CTCF, HDAC2, IGDCC3, IGF2BP1, BACH1, ZNF713, ZNF559, PATZ1, MYB, EPB41, DDX52, RBM8A, CCNJ, MEX3A, TRIM33, PBRM1, RGS12, HMGN1, CILK1, ZNF154, MBTD1, PRKX, TIA1, LBR, RAD54L2, GTF2IRD2B, GTF2IRD2, ILF3, ZBED4, EPC2, DUSP16, SCRT2, ZNF3, ZFP62, MEX3C, GAL3ST4, ATAD2B, SMARCAD1, RPAIN, PPP2R3A, SMC3, SSBP3, SIAH1, KHDRBS1, LMNB1, GEN1, ZFTA, ZSCAN2, ZNF124, TPRKB, CCDC71L, MIER3, BRD1, ZNF8, SMARCD1, UPF3A, ZNF326, DNMT3B, CCNG2, SSBP2, KDM5B, PHLDB1, TMTC4, PNISR, ZNF195

Column: 41586_2023_6984_MOESM22_ESM.xlsx-a-Epigenetic_Factors_DOWN
Genes (141): BMI1, PHF2, SOX11, KAT5, CBX1, DNMT3B, PHF20L1, SMARCC2, HNRNPA2B1, POLR2B, L3MBTL3, MLLT10, SUV39H2, TRIM13, HNRNPA0, RAF1, ZNF740, CUX1, NAP1L1, ACTL6B, COP1, KAT6B, TRIM24, SUPT16H, PHC2, SSRP1, EPC1, CHD6, SETD4, KDM2B, CHAF1A, CHD4, TET3, ASXL1, ASXL3, RBBP4, CBX3, MTF2, ZBTB33, SMARCAD1, HELLS, SCML4, CHD8, NONO, PAX5, PRDM10, BRPF3, DOT1L, BRWD3, TDG, KDM8, JARID2, ASH2L, FIZ1, ING4, FXR2, CHD3, RNF2, ZBTB12, EZH2, ZBED5, TET1, PAXIP1, SOX4, PRDM15, SMARCD1, SMARCE1, BRD1, MSL3, UBE2E3, UHRF2, PKNOX1, G2E3, PARP1, TDRD12, RNF20, USP22, DNMT3A, BRD7, KDM4B, ZSCAN21, NEDD4L, TET2, PBX1, NR2C1, HIF1AN, KDM4A, ING3, CBX5, LCOR, KANSL1, MTA2, LBR, PSIP1, GTF3C4, DPF2, SMARCA4, SETDB1, TP53BP1, BRD3, EHMT1, PHC1, BAZ1B, EHMT2, NCOA2, HDAC2, SMARCC1, EPC2, CHD9, CBX2, RAI1, BRD8, PHF21B, ATAD2B, ATAT1, PHIP, POGZ, KDM5B, RCOR2, HNRNPA1, BAZ2B, MBTD1, UBA1, MSH6, KDM1A, ARID4B, GTF3C5, KLF12, PHF14, TRIM33, SETMAR, MECP2, BRD9, DIDO1, KDM6A, PBRM1, PHF6, SIRT1, KDM3B, PHF23, KAT6A
